Paper: PMC11872893
Gene lists read by software from the paper's tables and supplementary files (Rummagene). Names were converted to human gene symbols, whatever the organism studied; row order is not kept.

Column: Table1.docx-1-Age_rho
Genes (7): DNMT3A, ELAVL1, FOXO1, FOXO3, SIRT1, SIRT3, SIRT6
